Source: Rummagene, which extracts columns of genes from supplementary tables. Genes are given as human symbols even where the study used another organism, and not in the table's order.

Genes (19): CPEB3, CSDC2, DHX15, DICER1, DYRK1A, ECD, HNRNPH2, INTS6, KDM1A, METTL6, MYOD1, NSUN6, PQBP1, RCL1, TRMT11, TRMT2B, TSLIG2, TYW1, ZFP36L1
Column: JCMM-29-e70668-s001.docx-0-Gene_Symbol

Paper: PMC12191409
